Paper: PMC8563210
Source: Rummagene, which extracts columns of genes from supplementary tables. Genes are given as human symbols even where the study used another organism, and not in the table's order.

Column: ciaa1562_suppl_supplementary_material.docx-0-Gene_name
Caption: consent was obtained from all study participants. Additional cohort details are provided in the **Supplementary Methods**  Click here for additional data file
Genes (29): ACTA2, ALDH1A1, ANKRD22, APOL1, APOL6, BATF2, CALML4, CASP4, CREB5, CYB561, DEFA1, DUSP3, ETV7, GAS6, GBP2, GBP4, GBP6, HPSE, KCNJ15, KLF2, KREMEN1, LACTB, LHFPL2, MYOF, SCARF1, SEPTIN4, SMARCD3, TRAFD1, VAMP5

Column: ciaa1562_suppl_supplementary_material.docx-3-TruC; ciaa1562_suppl_supplementary_material.docx-4-QFT
Caption: consent was obtained from all study participants. Additional cohort details are provided in the **Supplementary Methods**  Click here for additional data file
Genes (14): BDNF, CCL11, CCL2, CCL3, CCL4, IL10, IL15, IL18, IL2, IL6, KITLG, MMP3, MMP9, VEGFA
